Source: Rummagene, which extracts columns of genes from supplementary tables. Genes are given as human symbols even where the study used another organism, and not in the table's order.

Genes (6): LTF CYP26B1 CYP26A1 FABP4 RETSAT FADS2
Column: fasebj201600263RR.nxml--Gene
Caption: addition, expression of RAR pathway target genes, such as CYP26A1 and CYP26B1, remained unchanged (**Table 2**)  Relative gene expression of genes involved in RAR and PPAR signaling in mouse WATLFRAR pathwayCYP26A1CYP26B1TG2PPAR pathwayPPARγRETSATFABP4FADS2

Paper: PMC5161515
